Paper: PMC3783193
Gene lists read by software from the paper's tables and supplementary files (Rummagene). Names were converted to human gene symbols, whatever the organism studied; row order is not kept.

Column: supp_gkt650_nar-00934-met-g-2013-File010.xls-MaxQuantResults_of_CoIP-MS_data-Gene_names; supp_gkt650_nar-00934-met-g-2013-File010.xls-MaxQuantResults_of_CoIP-MS_data-Gene_names_1
Caption: Supplementary Data
Genes (151): RPLP2, CNOT1, HSPA9, RPS5, RPS9, HNRNPD, SMOC1, PPIH, RPL22, CNOT7, MYH9, SRSF3, RACK1, CCDC141, ATP5F1A, SRSF7, CNOT11, RPS3, RPL13, RPL11, RPS16, IFRD1, BANF1, RPL19, EXOSC6, HNRNPR, DDX18, RPL8, RPS12, RPS14, RPS25, RPS7, RPL14, SNRNP200, CELF2, SNRPD1, RPL21, NUCLEOLIN, HNRNPU, RPS11, MTREX, POLRMT, RPS3A, RPS15A, RPS29, RPS10, RPS6, RPS2, DDX5, EXOSC7, SND1, SERBP1, EIF2S2, RPS21, RPL18A, RPL30, PPIA, SRSF1, RPL23A, RPL7, RPL24, DECR1, EXOSC10, RPL12, SF3B3, MYO7B, RFC1, RPSA, ERH, EXOSC9, EMG1, RPL35, EIF4A3, DNAJC10, EXOSC5, MRPL40, HNRNPH3, SNRPD3, RPLP1, RPL6, BRD7, TXN, PKM, UPF2, HS6ST1, EXOSC3, RPS24, TOB2, RPS19, RPS18, EIF2S1, CORO1C, RPL31, CIRBP, SNRPA1, SCAMP2, PSPC1, EXOSC1, DIS3L, LANCL1, EIF6, RPL15, CNOT6L, RPL4, RPS13, CCT7, SACS, EEF1D, MPHOSPH6, PLCH2, PDIA6, RPS8, RPL27, THOC2, RSL1D1, CNOT9, CNOT6, RPL34, PRPF8, PFN2, EEF2, RPS28, PRPF19, RPS20, EXOSC8, CPSF6, MVP, HSP90AA1, MRPL12, DNAJC28, ALYREF, POLR2H, EXOSC2, RPL7A, RPL27A, EXOSC4, SRP54, RPL35A, RBM39, UPF1, ASNS, CNOT3, FBF1, RPL5, PANX2, CNOT2, DDX1, DIS3, TRA2A, HNRNPA2B1, RXFP3
